Paper: PMC8351533
Source: Rummagene, which extracts columns of genes from supplementary tables. Genes are given as human symbols even where the study used another organism, and not in the table's order.

Column: v1.xml-Table_4-Gene
Genes (9): MMP2, HMOX1, CFH, MYH9, APOL1, GSTM1, CD2AP, RTN1, RREB1
